Paper: PMC13558708
Gene lists read by software from the paper's tables and supplementary files (Rummagene). Names were converted to human gene symbols, whatever the organism studied; row order is not kept.

Column: 41419_2026_9054_MOESM6_ESM.xlsx-Downregulated_in_H2AJ-over-Gene_Symbol
Genes (418): PPP1R14A RASGRF2 AOX1 SBDS EXOSC4 IFI44 ZYX C1QTNF1 SRM TENT5B MTERF3 PPIH FOXD1 ESAM UBE2C PUS1 IFI6 PNO1 FLRT2 CKLF-CMTM1 NCAPG OAS2 IL7R ATP5IF1 PNPT1 GLRX3 PA2G4 PSMC3IP RECQL IL32 PBDC1 TMEM158 BMS1 TSLIG3A IFIT2 NDUFAB1 EEPD1 ABHD11 ZWILCH FAM222A HNRNPM PTHLH TMA7 NDC80 MYCBP PPID NAE1 HMGA1 KCNMA1 CCNE1 PCSK7 MEAK7 NHP2 CTU2 DKC1 DDX49 PSMD6 FRMD6 TARS1 CDCA3 GRWD1 NUDC GOSR2 DUSP11 TRIM21 ROS1 BCL2A1 PWP1 IFIT3 LIMA1 OASL MRTO4 EIF5AL1 TP53I3 INSYN2B OSBP2 EIF3B JPT1 RPA2 MASTL GTF3C6 SLC20A1 FJX1 BCAR3 HSPE1 LGALS1 DMKN SRRT CCNB1 ARL6IP1 SELENOW AKIRIN1 EXOSC8 BOP1 EMP3 CCND1 RANGAP1 TNFRSF12A RAD54B PHRF1 NMI U2AF2 SEPHS1 KPNA2 UPF3B CYB5D1 UNG ALYREF VRK1 CREB3L1 MRPL15 ETS2 CTNNBL1 TRIP13 PSMC2 IFI27 SF3B4 ORC6 CAV1 CD70 DHRS2 TRIM36 GADD45A CXCL1 DDX20 PSMG1 RFC5 MED22 FOXM1 FAIM RRS1 ARPC2 ANXA10 IER5 HSPH1 FAM111B C11orf68 DNAAF2 NSUN2 MOK HNRNPH3 NOP10 PSMD2 S100A3 EIF3C RP9 B3GLCT PARP12 TOMM40L LGALS3BP CFL1 CHAC2 TRNP1 MX1 EIF5A ARPC4 PEA15 POLR1G KIF23 RRP12 TTF2 EIF5B RANBP1 WDR77 MCAM UBE2N HAS2 PSMC1 ANAPC7 CCDC74A ANXA3 CDCP1 B3GNT5 RBM14 TUFT1 PPP1R3C CCDC86 POP1 S100A16 TIPIN ISG15 CHST11 IFIT5 UTP6 CCT2 TSR1 SYNCRIP TIGAR PUM3 TOMM34 CSE1L NME1 SPDL1 CRISPLD2 TRAF2 PARP9 NDUFA8 FKBP4 HERC5 KIF20B SRSF8 EIF4G1 DNAJA1 WDR46 GALNT16 AATF DDX56 MOB3B CSTF3 SEMA7A SAP30 DCUN1D5 AREG CDK2 EHD1 KCNQ3 SLAMF7 LYAR HERC6 RELB IFIT1 PHF19 IFT46 MELK ALOX5AP TRIML2 ZNF675 RPL22L1 EXOSC3 RIGI FTSJ3 HELLS DCTN1 ARMC6 WARS1 MCM3 OXTR BRPF3 E2F1 XAF1 DNAJB5 UTP4 TOMM40 EPB41L2 PSMD12 DDX47 TOP1 PIGW FBXL19 IFI16 SFRP1 SH3BGRL3 NEXN ARSI R3HCC1 PXN RALA CYRIA TUBA1C ZNF655 SAMHD1 SNRNP40 FARSB NCDN BST2 RRP1 TACC3 TRIM22 NOP16 LEO1 SBSN PODXL EBNA1BP2 DPYSL3 LMNB1 RAP2B NUP107 DHX57 HOXA10 FABP5 TCOF1 LSM1 DDX10 RPS26 FOSL1 MIOS TRA2A TAX1BP3 ZBTB2 B2M IVNS1ABP HMGN2 THY1 DIO2 MIX23 NIP7 PPP1R14B NFE2L3 GTSE1 PLEK2 FAS SYDE1 DPF1 HMOX2 CCBE1 CAPN2 RIN3 VIM INTS13 DCAF13 SH3KBP1 SMS PITRM1 NF2 SPHK1 NUP205 PRKACA IFIH1 PEAR1 DDX60 C1orf116 SLIRP UCHL3 SLC8A1 ERCC6L AVEN ALKBH8 GREM1 DHRS9 NDUFB2 HSPA8 PGAM1 ATP5MC1 EMG1 BLM C5orf34 HPRT1 OCIAD2 CACYBP CTPS1 IKBIP CDC20 MORN2 CPA4 TGFA GPATCH4 NOL11 MSL3 CHST2 UBA6 SLTM YARS2 UTP11 GASK1B PINX1 PRKAR1B TIMM23 RPP40 AFAP1L2 SLC16A1 DHX9 NETO2 NEFL UGT1A7 PDCD11 VAV1 PSMD1 MSH2 CCZ1 NUCLEOLIN CNOT10 RRM1 DRAP1 OTUB2 TPM2 SNAI2 RND3 HNRNPAB SUSD5 RRAD LRRC8C GLIPR2 IFI44L RECQL4 ZNF185 TYMS TOMM5 SNRPG KIF22 TTC27 RNF182 PNP SP110 ABCF2 PSMC5 CCN1 HMMR ATF5 CAVIN1 COTL1 RP2 GMNN FAM216A LTV1 NUF2 PLK2 EXT1 LSG1 ADI1 SERPINB8 NUBP2 OGFOD1 HMGA2 RPS6KA4 NOL7 BOLA3 YDJC CDC45

Column: 41419_2026_9054_MOESM6_ESM.xlsx-Upregulated_in_H2AJ-over-Gene_Symbol
Genes (462): P4HTM DKK1 LRG1 YPEL2 MYO1E OLFM1 TSC22D1 PPP1R16B KANK2 EIF4B SMIM10L2A CFD PLA2G4A RHOV SLC2A12 ACADS ARX CD46 HBP1 SLC27A1 SNED1 SLC23A1 ETV4 NTNG2 DNAJC12 CAMK1D PLIN4 FGFR4 CTSD C4BPA TMEM151A CCND3 TMEM225B PTTG1IP CYP4F11 BLVRB ADCY7 LARGE2 AKR1B10 MORC4 USP3 ARFGEF3 HEATR5A PLSCR4 GPR20 C1QTNF6 CREB3L2 APOH PTGER2 SPDEF ATP2A3 RHPN2 GRAMD1A ZC3H6 FZD7 KLF5 GAA CPD HCN2 TNFRSF19 CPLX2 IRF2BP2 CNTN1 GNS GHDC EGLN1 LYNX1 LARGE1 PIGS LRP10 ITGB2 RAB3D RTN4RL2 TKT ARHGAP18 SMIM19 DAPK1 ADSS1 RNF170 SORT1 PAQR7 SLC2A3 RAB6B CDH1 ABCA3 ZNF467 SYTL3 ZFP36 ZBED3 CACNA2D2 ZNRF3 HSPA2 NR4A2 LRRC4B ATP1B1 PTPRU SLC7A7 ABLIM2 SEMA4G CACNA1B RAP1GAP EFNB3 CLIP2 AKR1C1 BCL6 PGD ACOX2 MYRF GALNT4 CD14 ACSM3 IRS2 ALDH3A1 TJP3 CDK18 JUP RFTN1 TTLL1 ERN1 CYS1 ABCC1 TMEM63B ARSL EPDR1 IGFBP4 CA11 CRYL1 SLC6A8 ST6GALNAC4 RASSF4 LLGL2 IFITM10 NHERF2 RALGPS1 PDK4 SLC51B SRC PPL CPQ CHP1 NKD1 ARHGAP12 ZNF117 MEGF9 RNF43 KNDC1 MCU CDH16 NIBAN2 FUCA1 TESC FLRT3 DTX1 CDC50A PLXND1 CAST PIGO MOSMO REEP6 KIRREL2 TRAPPC9 PCCA ABCG2 SMAD2 OLFM2 CLYBL LMF1 PON2 GPCPD1 SLC23A2 RORC FBLN7 MYCBPAP FAM234A CUL7 ERMAP FAM20C PATJ RNF123 TC2N PER2 CYP2S1 FOXK1 RASD2 C1orf115 SYTL1 ITGB4 ARFGAP3 GGT1 RHBDD2 STARD4 IGSF11 H2AJ BCAM INSR WNT6 TTC39A CILP IDH1 PKDCC OSBPL5 GOLPH3 MAP2 PPARD CLDN2 IFITM2 HILPDA ACSS2 ASIC1 LCN2 CYP4F3 CHMP1B SOX21 SCARA5 RASD1 PDE4B GMCL1 GPRIN2 TP53INP2 ALOX5 SEL1L3 PDK2 LPGAT1 GATA5 RHCG GPR157 GRTP1 AXIN2 GAL3ST1 ERV3-1 THSD4 CACFD1 PLD1 FBLN5 SLC29A4 TLE6 CD38 FRMD3 PTGS2 SLC22A23 KREMEN1 EPHX1 UNC93B1 JADE1 GRAMD1B RNF24 PGAP3 ADGRG1 DMBX1 RHOBTB1 ZNF558 SPTB COX6B2 BCKDHA PDE8B CDKN1C SDK1 HGSNAT ABCC4 GNG7 SUSD2 LXN SBK1 LIMCH1 FSTL4 TENM3 ALDH6A1 EDARADD DNAJB9 ADGRG2 SAMD11 PFKFB3 BICDL1 SMIM14 CEACAM7 OSMR SARM1 EDEM2 CD44 C5AR1 SLC12A2 ENPP1 BKGD PTPRH CYP4F12 NOVA2 B3GNT3 ARSD ATP6V0A1 DHPS MYO18A PAIP2B EEIG1 XBP1 COL4A4 KCNK1 RPH3AL PRTN3 EVA1C PLD2 DNASE2 GLCE FLVCR1 ASS1 FMO5 PTK2B PDE7B CELSR2 ZFYVE19 ANXA4 ABCA2 KRT4 PRODH2 TPP1 MSRB1 VTN CYB5D2 STEAP3 ACSL4 CPEB2 GPR35 PDLIM5 GAS6 CRAT MIMS2 CACNG7 TINCR PRSS23 URB1 SLC16A5 SGPP2 GGT5 NATD1 OPRL1 IGF1R PAQR5 PTCH1 SLC45A1 ARRB1 SPTSSA ULBP1 FGFR1 ITGB5 KIF12 APLP1 PMEL F2R KCNQ1 CA12 JPH3 STON1 ELF3 IL1R1 DOK4 R3HDM2 GCHFR NCMAP S100P DSCAML1 SLC6A6 CNTNAP3 TST APP TMEM145 PARD3 ALDH3B1 ACSS1 SULT2B1 TRIM2 PTP4A3 AQP3 DNAJC22 THSD7A PLPP1 DBP TMEM38A TLE2 FGFR3 ADGRG6 AKR1C2 TOM1 CACNA1D AGTPBP1 PON3 PAQR8 ASPH TACC2 P2RX4 CHGB CTSF MGAT5B PCBP3 GRAMD4 SMPD1 NTRK3 ADAMTS9 TMEM37 BACH2 GPX2 CEMIP2 NOTCH3 PDGFRL MALT1 PCSK9 SPIRE2 BCL2L15 POR PCSK6 ADGRL1 SLC22A31 HP1BP3 CORO2A TM4SF4 SH3BP2 INSL4 FAM107B ANG IQGAP2 ADAM11 CLCN6 MLXIPL RBFOX3 TMEM169 TMEM120A PDZD4 SLC7A2 HDAC5 NBEA SPATA32 FRMD4B LGSN ALDH2 MMD THRA TBC1D8 ST3GAL5 SESTD1 GBP2 TRIQK NRXN2 PECR EML2 ANKRD22 MICU1 KRT18 CLMN AGFG2 HS3ST1 ACVR1B SERPINB1 TMEM205 FAM8A1 NEDD9 NBPF12 MAN1C1 CXXC5 ERO1B MMP15 ERLN CUX1 AHCYL2 ETNK2
